Paper: PMC2841093
Gene lists read by software from the paper's tables and supplementary files (Rummagene). Names were converted to human gene symbols, whatever the organism studied; row order is not kept.

Column: 1743-8454-7-6.nxml--Gene_symbol
Caption: and arachnoid membrane samples. We found nine genes matching a Q value <1 (table **2**)  Differentially expressed genes separating arachnoid cysts (AC) from normal arachnoid membranes (AM) determined by microarray analysisASGR1DPEP2SOX9SHROOM3A2BP1ATP10DTRIML1BEND5NMU
Genes (9): DPEP2 NMU TRIML1 ASGR1 BEND5 RBFOX1 ATP10D SOX9 SHROOM3
